Paper: PMC3586189
Gene lists read by software from the paper's tables and supplementary files (Rummagene). Names were converted to human gene symbols, whatever the organism studied; row order is not kept.

Column: v1.xml-Table_1-Prolyl_peptidase
Genes (6): DPP10, DPP6, DPP8, DPP9, FAP, SERPINF2
